Paper: PMC9650822
Source: Rummagene, which extracts columns of genes from supplementary tables. Genes are given as human symbols even where the study used another organism, and not in the table's order.

Column: 40170_2022_295_MOESM5_ESM.xlsx-KKU-100_15_min_URA-Upstream_Regulator
Caption: regulators in KKU-055, KKU-100, and KKU-213 treated with JPH203 for 30 min, respectively (Table S**4**)  Additional file 5: Table S4. Possible upstream regulators associated with LAT1 inhibition by JPH203 treatment
Genes (5): CSNK2A1 FN1 PPME1 SET SRPK1

Column: 40170_2022_295_MOESM5_ESM.xlsx-KKU-055_30_min_URA-Upstream_Regulator
Genes (17): AURKA AURKB CCNB1 CCNE1 CDC7 CDK1 CDK4 CDK6 CHEK1 CIP2A GH1 MTOR PDPK1 PPME1 PRKAA1 RAC1 WDTC1
